Gene lists read by software from the paper's tables and supplementary files (Rummagene). Names were converted to human gene symbols, whatever the organism studied; row order is not kept.

Genes (9): IL13 IL6R FGF2 IL9 IL10 IL2 IL15 EGF IL7
Column: nihms615061.pdf-2-Unnamed_0

Genes (8): IL15 IL10 IL2 EGF IL6R IL9 IL13 IL7
Column: nihms615061.pdf-4-Unnamed_0

Paper: PMC4145411
